Source: Rummagene, which extracts columns of genes from supplementary tables. Genes are given as human symbols even where the study used another organism, and not in the table's order.

Genes (12): APC, ATM, BRAF, CDKN2A, FBXW7, GNAS, KRAS, NRAS, PIK3CA, SMAD4, SMARCB1, TP53
Column: 41598_2020_Article_79118.nxml--Unnamed_0; 41598_2020_79118_MOESM1_ESM.docx-4-Unnamed_0
Caption: groups. Considering all tumors, the most frequent mutated genes were the KRAS (38%), APC (3**2**)  Spectrum of cancer gene mutations among rectal cancer patients by age of disease-onset group and synchronous rectal cancer cases using next generation sequencingCasesKRASAPCTP53PIK3CAFBXW7NRASSMAD4SMARCB1BRAFCDKN2AGNASATM

Genes (24): AKT1, ALK, APC, ATM, BRAF, CDH1, CDKN2A, CSF1R, CTNNB1, EGFR, ERBB2, ERBB4, EZH2, FBXW7, FGFR1, FGFR2, FGFR3, FLT3, GNA11, GNAQ, GNAS, HNF1A, HRAS, IDH1
Column: 41598_2020_79118_MOESM1_ESM.docx-0-ALB1
Caption: commercial panel including 207 amplicons from 50 oncogenes and tumor suppressor genes (Supplementary Table **S1**)  Supplementary Information 1

Genes (24): IDH2, JAK3, KDR, KIT, KRAS, MET, MLH1, MPL, NOTCH1, NPM1, NRAS, PDGFRA, PIK3CA, PTEN, PTPN11, RB1, RET, SMAD4, SMARCB1, SMO, SRC, STK11, TP53, VHL
Column: 41598_2020_79118_MOESM1_ESM.docx-0-JAK2
Caption: commercial panel including 207 amplicons from 50 oncogenes and tumor suppressor genes (Supplementary Table **S1**)  Supplementary Information 1

Paper: PMC7838158
